Paper: PMC3412225
Gene lists read by software from the paper's tables and supplementary files (Rummagene). Names were converted to human gene symbols, whatever the organism studied; row order is not kept.

Column: humu0032-0978-SD1.pdf-1-Target_Locus; humu0032-0978-SD1.pdf-2-Target_Locus; humu0032-0978.nxml--Gene
Caption: mismatches to any of the biotinylated L1 specific oligonucleotides (L1 bio-oligos, detailed in Supp. **Table S1**)
Genes (8): APC, CHM, CYBB, DMD, F9, FKTN, HBB, RP2
